Source: Rummagene, which extracts columns of genes from supplementary tables. Genes are given as human symbols even where the study used another organism, and not in the table's order.

Genes (9): ASXL1, DNMT3A, EZH2, PIGA, RUNX1, SRSF2, TET2, TP53, U2AF1
Column: 41408_2025_1328_MOESM1_ESM.docx-0-Myeloid_gene_mutation

Paper: PMC12228700
